Source: Rummagene, which extracts columns of genes from supplementary tables. Genes are given as human symbols even where the study used another organism, and not in the table's order.

Genes (15): NCAM1, CD163, CEACAM8, LRP5, GZMB, PTPRC, CD33, FOXP3, CD68, PECAM1, APOE, MME, CD4, CD86, CD8A
Column: v1.xml-Table_2-Target

Paper: PMC13792029
